Paper: PMC10616170
Gene lists read by software from the paper's tables and supplementary files (Rummagene). Names were converted to human gene symbols, whatever the organism studied; row order is not kept.

Column: 41598_2023_Article_45832.nxml--Gene
Caption: digestion was performed using the RNase-Free DNase Set from QIAGEN. RNA was collected in **1**  All gene expression levels were normalized to the house keeping gene of hypoxanthine phosphoribosyltransferase (hPRT)Col1A2COL4A3COL4A5COL5A1COL14A1COL15A1FN1GPC 1GPC 3GPC 4MMP1AMMP1BMMP2MMP8MMP9MMP7MMP10MMP13MMP14HAS2LOXhPRTCol1A1Col4A2Col4A3Col4A5Col5A1Col6A1COL6A2Col8A1Col11A2Col15A1VCANGPC1GPC3GPC4FNMMP3MMP25P4HA1P4HA2HIF1aLOXL2LOXL4
Genes (26): COL14A1, COL15A1, COL4A3, COL4A5, COL5A1, COL6A2, FN1, GPC1, GPC3, GPC4, HAS2, LOX, LOXL2, LOXL4, MMP10, MMP13, MMP14, MMP2, MMP25, MMP3, MMP7, MMP8, MMP9, P4HA1, P4HA2, VCAN
